Paper: PMC5973561
Gene lists read by software from the paper's tables and supplementary files (Rummagene). Names were converted to human gene symbols, whatever the organism studied; row order is not kept.

Column: pone.0197885.s002.xlsx-Ct_value-Unnamed_0; pone.0197885.s002.xlsx-DeltaCt-Unnamed_0; pone.0197885.s002.xlsx-DeltaDeltaCt-Unnamed_0; pone.0197885.s002.xlsx-Technical_replicates-Gene_name
Caption: technical replicates of 0.13xCt values, corresponding to a coefficient of variation (CV) of 9.4% (**S1 Table**)  qPCR raw data table.Values are Ct values, Delta Ct values, DeltaDelta Ct values and ratios to control for a given donor and stimulation condition (Al(OH)3 or DTaP) after 24 hours of stimulation. The technical replicates used for the determination of the significance threshold are also depicted in the tab ‘Technical replicates’. A heap map of all the individual donors is depicted in the tab ‘heatmap individual donors’.(XLSX)  Click here for additional data file
Genes (87): CASP1, CXCL8, CD80, TLR7, CD86, JAK2, IFNAR1, TLR5, MAPK8, TNF, CXCL10, CCR4, LYZ, NLRP3, RIGI, TLR6, STAT1, MYD88, RORC, MAPK1, IL2, TLR9, NOD2, SLC11A1, RAG1, CCL2, CD4, TLR2, TLR8, IL6, STAT6, IL1B, CD40LG, IFNG, IL10, TBX21, IL5, TLR3, TICAM1, CCR5, MPO, IFNGR1, MBL2, GATA3, IRF3, NOD1, IL1R1, CSF2, TLR1, RPLP0, ICAM1, IL4, TLR4, IL18, MX1, CD14, IL17A, C3, HLA-E, IRF7, LY96, B2M, CRP, IRAK1, APCS, CD8A, HPRT1, CCL5, CCR6, ACTB, STAT3, TRAF6, FASLG, STAT4, IFNA1, TYK2, CCR8, IL1A, FOXP3, CXCR3, HLA-A, CD40, ITGAM, IFNB1, NFKB1, IL23A, IL13

Column: pone.0197885.s002.xlsx-heatmap_individual_donors-Unnamed_1
Genes (57): CD80, ICAM1, STAT3, CXCR3, STAT1, RIGI, TLR8, HLA-E, NFKB1, TBX21, IRAK1, LYZ, TLR3, TICAM1, IL1A, IFNA1, CASP1, LY96, STAT6, IL10, MX1, GATA3, CD14, RORC, CRP, IL4, IL5, CCR6, IFNAR1, CCL5, HLA-A, IL1R1, IL17A, MAPK1, MBL2, CD40LG, MPO, IFNGR1, IFNG, IL18, IL13, TLR5, MAPK8, C3, IL2, CSF2, IRF7, APCS, CCL2, NLRP3, TLR7, CXCL8, IL23A, RAG1, CCR8, CCR4, TRAF6

Column: pone.0197885.s003.xlsx-Regulated_proteins-code
Caption: of one of the stimulation conditions compared to unstimulated control (Fig 3A and 3B, **S2 Table**)  LC-MS/MS raw data table.LOG2 ratios as obtained by Proteome Discoverer for the individual proteins are depicted. To combine multiple entries for the same protein, columns B and C contain the information used to remove redundancy in protein accession numbers (column A). Blank values indicate that no quantification data were available. The tab ‘Regulated Proteins’ contains the proteins that were regulated with at least a factor 1.5 in one of the stimulation conditions, after pooling and normalization. The fold changes are depicted as LOG(2) factors.(XLSX)  Click here for additional data file
Genes (613): KRT14, SLC39A7, GAPT, PTRH2, IRF2BP2, UBA52, CHCHD4, CCDC88A, ACBD5, PDXK, KIF2C, CD9, IL18, AMY2B, NPL, KRT28, NUMA1, PEPD, ABCD3, COX6C, CHGA, GSDME, KMT2A, RNPS1, A2M, SUMO3, GNAQ, LAMP1, TTN, PHF3, AP3D1, PPP1CA, HECA, LSM7, HPCA, TTF2, CPS1, IDH3A, CYP27A1, SETSIP, IRF5, ZFYVE27, ARMC1, TF, TUT7, SUPT6H, IWS1, FMNL2, CUL2, SPECC1, COL1A2, FMOD, PIP4K2B, EXOSC9, PHTF1, G6PD, TBL2, CSK, TENT5A, HSD17B11, SERPINB3, PTPRO, SNRPE, TBC1D9, MFHAS1, MFAP1, EIF1, CD109, CAMK1D, GTF2A1, CDK16, KRT1, BAG1, ASS1, F5, TMX1, CDH6, C4A, EIF4B, TUBGCP2, MGST3, SEPHS1, C8A, RGS20, FCER1G, MARK1, PLCB3, CD180, ARL2, UBB, MACROH2A2, LECT2, POM121C, GC, ZNF638, KRT9, HDAC1, ITIH3, DDX23, DDX50, NIT2, DAB2, CC2D1B, LNPEP, CLIP1, KRT72, SLC25A11, ACTBL2, STAMBP, ZNF22, S100A7, FASN, SMC2, ADSS2, TRAPPC2L, CALD1, DDX21, CCDC18, KRT6B, UBTF, ZFYVE16, HLA-E, ACSL1, CHAD, FUCA1, ZDBF2, VPS26A, ALOX5, GET3, LUC7L3, KIAA0930, CDC73, TBC1D9B, SOD2, KIAA0586, NME9, GRN, HMGCS1, ANPEP, MYNN, FREM1, TPM2, PPT1, CHI3L1, ZAR1, SSR3, HEBP1, RRBP1, POLQ, HBB, CCL24, TBXAS1, CTSK, ATP6V0A1, CORO1C, LIMS2, MARCKSL1, PGLS, NIBAN1, PNPLA8, APOH, MEFV, PPIG, LGALS3, SUDS3, CALU, GMFG, FCN1, MAGOH, CAMK1, MICAL1, ETF1, ST13, CRP, AKAP13, ITM2B, TPM3, MX2, IFI30, CALML5, CSTA, PLXND1, RPSA, LUC7L2, SAMD9L, CTSS, PSMD7, APOC2, TBC1D2, GLS, NPTN, PIGR, TFRC, ANXA2, APOB, ARFGAP2, ADA, SGTB, MTUS1, PPP3R1, AMOT, KRT16, PRCP, FAM50A, NLRC3, SRGN, LACRT, SPPL2A, ABHD12, CHMP2A, AK4, WDR43, TRAPPC8, GOLGA4, AGFG2, RTN1, PSAP, ZFP42, ITIH4, PTK2B, HECTD3, FES, PURB, HLA-A, FTL, EXOC4, MBNL1, NIPBL, NAPA, RAB11FIP4, GSTO1, EPB41L2, SERPINB4, YBX2, SYMPK, ARFGEF2, ATP7B, HNRNPCL1, COMMD10, RBM47, APOC1, TSN, PABPN1, DNMT1, SERPINA1, TIPE2, ZC3H18, SDS, MTIF3, SERPINA10, EMG1, EPN1, CPVL, PLEK, EVL, NUCKS1, SPTBN1, REL, TSHZ1, RBBP6, CTSA, CGAS, STIM2, DNM1, SRRM1, ASNS, MYO5B, SAFB2, CPB2, FABP4, MCM6, GIMAP8, GSTP1, PLRG1, NUFIP2, PTMS, WASF1, MAP1LC3A, PDZK1, IGFBP2, SDCBP, TANK, PLIN3, AKAP8L, CNTN1, ADAMTS20, CLEC12A, ELMO2, FABP1, PDLIM1, EHMT2, DOCK10, UQCRC1, GLRX, STX4, PITPNB, NLN, DNAJC9, GLA, COL1A1, GIGYF2, TBC1D5, PLA2G7, SERPINA3, SPARCL1, TCEAL7, PDE8B, EPHX1, ALDH3A2, SUMO2, KCTD12, CERT1, EDRF1, LIPA, HIBADH, PRPF38B, APLP2, MAP1S, NUP205, BRD9, HES1, COL3A1, ACP5, GTF3C3, PTGR1, CSTB, NUMBL, LARP1, BIN1, F9, CDK5RAP2, TNIK, ACAT2, STAT1, COL5A1, NINL, LHFPL2, LUM, SNRNP27, TIMM50, C5AR1, BCAT1, TXLNA, C3, HLA-C, CLIP2, SMS, HSP90AA1, PRXL2B, AKAP8, ZRANB2, DYNLL1, SETD3, VAT1, SUPV3L1, TOMM40, PLD3, SRSF1, CTSB, BST1, FCGRT, VPS13B, GANAB, TNS1, ALYREF, VIM, GOLM1, PEX14, LIMD2, STAB1, TRIM26, WDR72, SMARCB1, ARHGAP1, TAGLN2, COTL1, GNA14, SMAP2, PELO, ZNF76, SH3BGRL, SLC3A2, GOSR1, SERPINA7, RALA, ARHGAP44, COMT, FLG, CHMP5, IKBKB, VPS45, PRRC2A, TMSB10, REV1, APOBR, FABP3, UPF1, CUL4A, MAT2B, PPM1G, OTUB1, CALCOCO2, LGALS1, NARS1, RBMXL2, HPCAL1, SERPINA9, KRT74, TTC4, RPL12, NAP1L1, OPTN, POM121, PDAP1, SLC9B2, POSTN, CACYBP, POR, IFIT3, TOX4, DRC1, CES1, SMARCA2, KPNA3, MTHFS, AMY1A, HSPA2, TRAF1, ADAP1, FYB1, COXFA4L3, TXNRD1, PATL1, LSP1, ATP6V1A, MYO9A, TBC1D1, CFAP43, ARID1A, ZEB2, HM13, ANGEL2, GZMK, CD36, CMPK2, NCOA4, RGS3, CD68, SEMA7A, COL6A1, LTF, THBS4, EIF1B, SPARC, ALB, PFKP, GRHL3, PIK3CG, PZP, B2M, TES, GNL3, MYL12A, AFP, RNASEH2A, MARCKS, SLC1A5, MAEA, TPP1, P2RX7, FAM50B, RBM25, TLR8, DDIAS, STK26, TIPRL, PGRMC1, SPI1, WDSUB1, CASP14, CEBPB, RBMXL3, TNS2, PTMA, KRT77, ALDH1A1, PLPP3, IFNGR1, CAMK2D, WARS1, OTC, ESYT2, ATP1A2, MACF1, SRSF4, FGL2, GM2A, AARS1, PRKACG, APOA1, PURG, BSG, PHGDH, LONP1, RDX, SPTBN2, ELOC, SUMO4, PYGL, ZNF384, ZNF143, HBG1, SERPINC1, MAN2B1, PAPSS1, LILRB4, ZMAT2, SP110, DNAJA1, ACBD3, KRT8, NDUFA9, EML2, CD14, SQSTM1, ITIH2, CYBA, NPC1, PDCD10, MSH2, ARSB, CD99, LCN1, ZC3H11A, ASAH1, DENND4C, EPB41L3, CP, PICALM, KRT79, CTSD, SNCB, TNS3, MX1, ARGLU1, RAC1, AIF1, AHSG, CD44, XIRP2, LAPTM5, TXNDC9, IL3RA, CZIB, CD101, F10, THOC2, RTF1, GGH, PLBD1, HMOX1, TXN, KRT6C, DSP, NRGN, DCD, LGALS8, CTSV, C7, CHD1, NAMPT, KRT10, TMSB4X, GSN, KRT3, MPDZ, SPATA13, SDF2L1, LGMN, SOAT1, RPL8, ZC3H4, EIF3H, NBEA, CTSL, RAC2, CDC123, COL10A1, ACOT13, MCEMP1, AMY2A, PATJ, GGCT, H4C7, PIP4K2A, TPM4, LCP2, CCDC146, SYAP1, IGF2R, ZNF512, NCF1, CTNNA1, APP, PITPNA, GPNMB, UBA2, BLMH, CUTA, SERPINB2, CEP170, LUC7L, PDCD5
